Paper: PMC5909679
Source: Rummagene, which extracts columns of genes from supplementary tables. Genes are given as human symbols even where the study used another organism, and not in the table's order.

Column: mmc1.docx-0-Gene_mouse
Caption: Supplementary material
Genes (8): EGFR GAPDH IL1B IL6 RELA STAT3 TNF WNT5A
